Paper: PMC10942353 (part 6 of 9)
Source: Rummagene, which extracts columns of genes from supplementary tables. Genes are given as human symbols even where the study used another organism, and not in the table's order.

Column: media-3.xlsx-SAP25_D110-119-TABLE_S2D
Genes (2431): A1CF, AAAS, AAR2, AARS1, AARS2, AASDHPPT, AASS, ABCB10, ABCB7, ABCB8, ABCC1, ABCD3, ABCE1, ABCF1, ABCF2, ABHD10, ABHD12, ABHD14B, ABHD3, ACAA1, ACAA2, ACACA, ACAD11, ACAD9, ACADM, ACADS, ACADSB, ACADVL, ACAT1, ACAT2, ACBD3, ACLY, ACO1, ACO2, ACOT1, ACOT8, ACOT9, ACSL3, ACTA2, ACTB, ACTBL2, ACTC1, ACTL6A, ACTN1, ACTN4, ACTR1A, ACTR1B, ACTR2, ACTR3, ACY1, ADAM10, ADAMTS4, ADGRL1, ADPGK, ADRM1, ADSL, ADSS2, AFDN, AFF4, AFG2A, AFG2B, AFG3L2, AGAP3, AGK, AGPAT1, AGPS, AGTPBP1, AGTRAP, AHCTF1, AHCY, AHNAK, AHR, AHSA1, AIFM1, AIMP1, AIP, AIRIM, AK2, AKAP1, AKAP8, AKAP8L, AKR1B1, AKR7A2, ALAS1, ALDH16A1, ALDH18A1, ALDH1B1, ALDH1L2, ALDH2, ALDH3A2, ALDH5A1, ALDH7A1, ALDOA, ALDOC, ALG1, ALG13, ALG5, ALG8, ALYREF, AMBRA1, AMD1, AMFR, ANAPC1, ANAPC7, ANKFY1, ANKRD13A, ANKRD54, ANP32A, ANXA2, ANXA5, AP1B1, AP1G1, AP1S1, AP2A1, AP2A2, AP2M1, AP3D1, AP4B1, AP5B1, APAF1, APBB1, APEH, APEX2, API5, APMAP, APOO, ARAF, ARAP1, ARCN1, ARF1, ARF4, ARFGAP1, ARFGEF1, ARFGEF2, ARHGAP11B, ARHGAP21, ARHGDIA, ARHGEF40, ARID4A, ARID4B, ARL1, ARL6IP5, ARL8A, ARL8B, ARMC5, ARMC6, ARPC2, ARPC3, ARV1, ARVCF, ASCC2, ASCC3, ASH2L, ASIC1, ASNS, ASNSD1, ASPG, ASPHD2, ASS1, ATAD1, ATAD3A, ATAD3B, ATAD3C, ATG4B, ATG4D, ATIC, ATL2, ATL3, ATM, ATP13A1, ATP1A1, ATP1B3, ATP2A2, ATP2B1, ATP2C1, ATP5F1A, ATP5F1B, ATP5F1C, ATP5F1D, ATP5IF1, ATP5ME, ATP5MF, ATP5MG, ATP5PB, ATP5PD, ATP5PF, ATP5PO, ATP6AP1, ATP6AP2, ATP6V0A1, ATP6V0C, ATP6V1A, ATP6V1B2, ATP6V1H, ATR, ATXN10, ATXN2, AUP1, AURKB, AXIN1, B4GAT1, BABAM1, BACC1, BAG2, BAG3, BAG4, BAG5, BAHCC1, BANF1, BASP1, BAX, BBS1, BBS7, BCAP31, BCAS3, BCKDHA, BCKDHB, BCKDK, BCL2L13, BCS1L, BIRC2, BLMH, BMS1, BOLA2B, BRAT1, BRCA2, BRCC3, BRD4, BRMS1, BRMS1L, BSG, BTAF1, BTD, BTF3, BTF3L4, BUB3, BZW1, BZW2, C10orf67, C10orf90, C11orf58, C19orf25, C1QBP, C5orf34, C8orf33, C9orf40, CA2, CACNA2D1, CACYBP, CAD, CALD1, CALM2, CALML5, CALR, CAMK2D, CAMK2G, CAND1, CAND2, CANT1, CANX, CAP1, CAPN1, CAPN10, CAPN2, CAPN7, CAPNS1, CAPRIN1, CAPZA1, CAPZB, CARM1, CAST, CBFB, CBR1, CBX1, CBX3, CBY1, CC2D1A, CCAR2, CCDC18, CCDC22, CCDC47, CCDC51, CCDC97, CCNK, CCNT1, CCT2, CCT3, CCT4, CCT5, CCT6A, CCT7, CCT8, CD2BP2, CD55, CD81, CD99, CDC20, CDC25C, CDC37, CDC42, CDC42BPA, CDC42EP1, CDC45, CDC7, CDIPT, CDK1, CDK20, CDK4, CDK5, CDK5RAP1, CDKAL1, CDKN2A, CDKN2AIP, CDS1, CDS2, CDSN, CDYL, CEBPZ, CEP170, CEP55, CEPT1, CERS2, CETN2, CETN3, CFAP43, CFDP1, CFL1, CFL2, CHAF1B, CHCHD2, CHCHD3, CHCHD4, CHD4, CHID1, CHMP4B, CHMP6, CHORDC1, CHP1, CHPF, CHPF2, CHRAC1, CHST14, CHST15, CHTF18, CIAO1, CIAO2B, CIAPIN1, CIP2A, CISD1, CISD2, CKAP5, CKB, CKMT1A, CLASP2, CLIC1, CLINT1, CLN6, CLNS1A, CLPB, CLPP, CLPTM1, CLPTM1L, CLPX, CLTA, CLTB, CLTC, CMTR1, CNBP, CNIH4, CNN3, CNNM3, CNOT1, CNOT10, CNOT11, CNOT2, CNOT3, CNOT6L, CNOT7, CNOT8, CNOT9, CNP, COA6, COCH, COG3, COG5, COG7, COLGALT1, COMMD2, COMMD4, COMT, COMTD1, COPA, COPB1, COPB2, COPE, COPG1, COPG2, COPS3, COPS4, COPS6, COPS8, COPS9, COPZ1, COQ5, COQ8A, COQ8B, CORO1C, COX11, COX15, COX4I1, COX5A, COX5B, COX6B1, COX6C, COX7A2, COX7A2L, COXFA4, CPNE1, CPNE3, CPNE9, CPS1, CPSF1, CPSF2, CPSF3, CPSF6, CPSF7, CPT2, CPVL, CRBN, CRKL, CRTAP, CRTC2, CS, CSE1L, CSNK1E, CSNK2A1, CSNK2B, CSPP1, CSTB, CSTF1, CSTF2, CSTPP1, CTBP1, CTC1, CTH, CTNND1, CTPS1, CTSB, CTSC, CTSD, CTSL, CTTN, CTU1, CTU2, CUL1, CUL2, CUL4B, CUTA, CWC27, CWF19L2, CXADR, CYB5A, CYB5B, CYB5R1, CYB5R3, CYCS, CYFIP1, CYFIP2, CYP51A1, CYTH1, DAD1, DAP3, DARS2, DAXX, DAZAP2, DBN1, DBNL, DCAF10, DCAF13, DCAF6, DCAF7, DCD, DCP1A, DCP1B, DCP2, DCTN1, DCTN2, DCTPP1, DCXR, DDB1, DDOST, DDX1, DDX11, DDX17, DDX19B, DDX20, DDX21, DDX39A, DDX39B, DDX3X, DDX3Y, DDX41, DDX42, DDX46, DDX5, DDX6, DEGS1, DENND4A, DENR, DEPDC1, DEPDC1B, DERL1, DERL2, DGKE, DGKQ, DHCR24, DHCR7, DHFR, DHODH, DHRS13, DHRS7B, DHTKD1, DHX15, DHX33, DHX34, DHX36, DHX38, DHX40, DHX9, DIAPH1, DIMT1, DIP2A, DIP2B, DIPK1A, DIS3, DLAT, DLD, DLG1, DLST, DMAC1, DMAC2, DMWD, DMXL1, DNA2, DNAAF2, DNAAF5, DNAH7, DNAI2, DNAJA1, DNAJA2, DNAJA3, DNAJB1, DNAJB11, DNAJB12, DNAJB14, DNAJB4, DNAJB6, DNAJC10, DNAJC11, DNAJC13, DNAJC16, DNAJC19, DNAJC3, DNAJC7, DNAJC9, DNM1L, DNM2, DOCK3, DOCK7, DPH1, DPH2, DPH6, DPM1, DPM3, DPY30, DPYSL4, DSC1, DSE, DSG1, DSG2, DSP, DTD1, DTWD2, DTX3, DUT, DYM, DYNC1H1, DYNC1I2, DYNC1LI1, DYNC1LI2, DYNC2H1, DYNC2I1, DYNC2I2, DYNLL1, DYNLL2, DYNLRB1, DYNLT1, EARS2, EBNA1BP2, EBP, ECD, ECHDC1, ECHS1, ECI1, ECPAS, ECSIT, EDC3, EDC4, EDEM3, EDRF1, EEA1, EEF1A1, EEF1A2, EEF1B2, EEF1D, EEF1G, EEF2, EFL1, EFNB2, EFTUD2, EIF1, EIF1AX, EIF2B3, EIF2B5, EIF2S1, EIF2S2, EIF2S3, EIF3A, EIF3B, EIF3CL, EIF3D, EIF3E, EIF3F, EIF3G, EIF3H, EIF3I, EIF3L, EIF3M, EIF4A1, EIF4A2, EIF4A3, EIF4B, EIF4E2, EIF4G1, EIF4G2, EIF4H, EIF5, EIF5A, EIF6, ELAC2, ELAVL1, ELOB, ELOC, ELP1, ELP2, ELP3, EMC1, EMC10, EMC2, EMC3, EMC4, EMD, ENAH, ENDOG, ENGASE, ENKD1, ENO1, EPB41, EPB41L3, EPHX1, EPRS1, ERAL1, ERCC2, ERCC4, ERF, ERGIC1, ERH, ERLEC1, ERLIN2, ERP29, ERP44, ESD, ESPL1, ESS2, ESYT1, ESYT2, ETFA, ETFDH, EXOC1, EXOC2, EXOC4, EXOC5, EXOC7, EXOSC7, EZR, F11R, FADS1, FADS2, FAF2, FAM120A, FAM162A, FAM20B, FAM241B, FAM3C, FAM53C, FAM91A1, FANCA, FANCD2, FANCI, FAR1, FARSA, FARSB, FASN, FASTKD2, FASTKD3, FASTKD5, FAU, FBL, FBXL3, FBXO21, FBXO3, FBXO7, FBXW9, FCSK, FDFT1, FECH, FERMT2, FEZ2, FGD1, FH, FHL1, FHOD1, FIGNL1, FIP1L1, FIRRM, FIS1, FKBP3, FKBP4, FKBP8, FLAD1, FLII, FLNA, FLNB, FLOT1, FN3KRP, FNBP1, FOXC1, FOXF2, FOXK1, FOXK2, FOXRED1, FOXRED2, FPGS, FSCN1, FTSJ1, FTSJ3, FUBP1, FUBP3, FUCA2, G3BP1, G6PD, GAA, GALC, GALK1, GALNT1, GALNT16, GALNT2, GAMT, GANAB, GAPDH, GART, GBA1, GBF1, GCAT, GCC2, GCDH, GCN1, GDI1, GDI2, GDPD1, GEMIN4, GEMIN5, GFM1, GFM2, GFPT1, GGH, GHDC, GIGYF2, GK5, GLA, GLB1L2, GLG1, GLIPR2, GLO1, GLRX3, GLS, GLT8D1, GLUD1, GLUL, GMDS, GMPPA, GMPPB, GMPS, GNA11, GNA13, GNAI1, GNAI2, GNAI3, GNAQ, GNAS, GNB1, GNB1L, GNB2, GNB4, GNE, GNG12, GNL1, GNPAT, GOLGA6L7, GOLGB1, GOPC, GORASP2, GOT1, GOT2, GPAA1, GPD2, GPHN, GPHRB, GPI, GPKOW, GPN1, GPN3, GPR180, GPRASP1, GPRASP2, GPRASP3, GPX1, GRB2, GRHPR, GRIN2A, GRIPAP1, GRN, GRPEL1, GRWD1, GSK3B, GSR, GSTO1, GSTP1, GTF2B, GTF2E2, GTF2H1, GTF2H2C_2, GTF2H3, GTF2I, GTF3C3, GTF3C4, GTF3C5, GTPBP2, GTPBP3, GTPBP6, GTSE1, GUF1, GUSB, GYS1, H1-10, H1-2, H2AC11, H2AC18, H2AX, H2AZ1, H2BC11, H2BC12, H2BC17, H2BC18, H4C16, HACD3, HACL2, HADH, HADHA, HADHB, HARS1, HAT1, HAUS1, HAUS8, HAX1, HBB, HBS1L, HCCS, HCFC1, HDAC1, HDAC2, HDAC3, HDAC6, HDGF, HDHD5, HEATR1, HEATR3, HEATR5B, HEATR6, HEBP1, HECA, HECTD1, HECTD3, HECW1, HELZ, HEMK1, HEXA, HEXB, HGH1, HGS, HIBADH, HIF1AN, HIGD1A, HINT1, HINT2, HIP1R, HIPK1, HJURP, HK1, HK2, HLA-A, HLA-B, HLA-C, HLA-F, HLTF, HM13, HMGB1, HMGB2, HMGCL, HMOX2, HNRNPA1, HNRNPA2B1, HNRNPAB, HNRNPC, HNRNPD, HNRNPF, HNRNPH1, HNRNPH2, HNRNPH3, HNRNPK, HNRNPLL, HNRNPM, HNRNPR, HNRNPU, HNRNPUL1, HOOK1, HOOK3, HPRT1, HPS1, HPS3, HPS6, HSD17B10, HSD17B11, HSD17B12, HSD17B4, HSD17B7, HSDL2, HSP90AA1, HSP90AB1, HSP90B1, HSPA1B, HSPA1L, HSPA2, HSPA4, HSPA4L, HSPA6, HSPA8, HSPA9, HSPB1, HSPBP1, HSPD1, HSPE1, HSPG2, HSPH1, HTATSF1, HUWE1, HYAL2, HYOU1, IARS1, IARS2, ICMT, IDH1, IDH2, IDH3A, IDH3B, IDH3G, IFT122, IFT140, IFT172, IFT56, IFT80, IGBP1, IGF2BP1, IGF2BP3, IGF2R, ILF2, ILK, IMMT, IMPA2, IMPDH2, ING1, ING2, INPP5F, INPP5K, INSR, INTS1, INTS12, INTS2, INTS3, INTS4, INTS7, INTS8, IPO11, IPO4, IPO5, IPO7, IPO8, IPO9, IQGAP1, IQGAP2, IQGAP3, IQSEC1, IRAK1, IRF2BP1, IRF3, IRS4, ISYNA1, ITCH, ITGA6, ITM2B, ITPA, ITPR2, ITPRIP, ITPRIPL1, JAK1, JUP, KARS1, KBTBD6, KCMF1, KCTD12, KCTD3, KDM2A, KEAP1, KHDRBS1, KHNYN, KHSRP, KICS2, KIF11, KIF14, KIF3A, KIF7, KLC1, KLF10, KLHDC3, KLHL11, KLHL13, KLHL26, KLHL9, KPNA2, KPNA3, KPNA6, KPNB1, KPRP, KPTN, KRABD2, KRTAP5-3, KRTCAP2, KSR1, L2HGDH, LAGE3, LAMP1, LAMTOR1, LANCL1, LANCL2, LARS1, LARS2, LAS1L, LBR, LCLAT1, LCMT2, LDHA, LDHB, LETM1, LGMN, LIMA1, LIMS1, LLGL1, LMAN1, LMAN2, LMAN2L, LMBRD2, LMF2, LMNB1, LMNB2, LNPK, LOC102724023, LONP1, LONP2, LONRF3, LPCAT1, LPCAT4, LRCH4, LRPPRC, LRRC1, LRRC41, LRRC47, LRRC59, LRWD1, LSM2, LSR, LSS, LTA4H, LTN1, LUC7L, LUC7L2, LUC7L3, LYN, LYPLAL1, MAD2L1, MAEA, MAGEA9, MAGED1, MAGED2, MAN1B1, MAN2B2, MANF, MAP1S, MAP2K2, MAP2K3, MAP2K5, MAP2K7, MAP3K6, MAP4, MAP4K4, MAPK1, MAPK3, MAPK9, MAPRE1, MARCKS, MARCKSL1, MARS2, MAT2A, MAVS, MBD3, MBLAC2, MCCC2, MCM2, MCM3, MCM3AP, MCM4, MCM5, MCM6, MCM7, MCM9, MCMBP, MCTS1, MDH1, MDH2, MDN1, ME1, MED16, MED23, MED25, MELK, MEMO1, METAP1, METTL13, METTL15, METTL17, MFAP1, MFN2, MGARP, MICOS13, MIF, MIOS, MIPEP, MKS1, MKX, MLEC, MLF1, MLLT11, MLST8, MMAB, MMACHC, MMP24OS, MMS19, MOCOS, MOCS1, MOCS3, MOGS, MON2, MPC1, MPV17, MRFAP1L1, MRI1, MRM2, MRPL1, MRPL10, MRPL12, MRPL28, MRPL37, MRPL4, MRPL50, MRPS12, MRPS2, MRPS23, MRPS26, MRPS30, MRPS35, MRPS5, MSH2, MSH6, MSI1, MSI2, MSN, MSTO1, MT-ATP6, MT-CO1, MT-CO2, MT-CO3, MTA2, MTAP, MTCH2, MTCL1, MTFR1L, MTHFD1, MTHFD1L, MTHFD2, MTMR1, MTO1, MTOR, MTPAP, MTPN, MTR, MTREX, MTX2, MTX3, MYBBP1A, MYCBP2, MYG1, MYH10, MYH9, MYL12B, MYL6, MYO19, MYO1B, MYO1C, MYO1D, MYO6, MYO9A, MYO9B, MZT2A, MZT2B, NAA10, NAA15, NAA25, NAA35, NACA, NACA2, NAGLU, NALCN, NAMPT, NAP1L1, NAP1L4, NARS2, NASP, NAT14, NAV3, NCAPD2, NCAPD3, NCAPG2, NCAPH, NCAPH2, NCBP1, NCDN, NCEH1, NCKAP1, NCLN, NCSTN, NDC1, NDOR1, NDUFA10, NDUFA13, NDUFA5, NDUFA9, NDUFAB1, NDUFAF2, NDUFAF3, NDUFAF4, NDUFB10, NDUFB4, NDUFS1, NDUFS2, NDUFS3, NDUFS7, NDUFS8, NDUFV1, NDUFV2, NEK7, NEK9, NELFA, NELFB, NELFCD, NEU3, NF1, NFKB1, NFS1, NFXL1, NHERF1, NHLRC2, NID1, NIPSNAP1, NIPSNAP2, NKIRAS2, NLE1, NLRX1, NME1, NME1-NME2, NMT1, NNT, NOL6, NOLC1, NOM1, NOMO2, NONO, NOP56, NOP58, NPC1, NPEPPS, NPLOC4, NPM1, NPM3, NPRL3, NR2F2, NRAS, NSDHL, NSF, NSFL1C, NSUN2, NSUN5, NT5DC2, NTPCR, NUBP1, NUBP2, NUBPL, NUCKS1, NUCLEOLIN, NUDC, NUDCD1, NUDT21, NUDT5, NUMA1, NUP107, NUP133, NUP155, NUP160, NUP188, NUP205, NUP210, NUP214, NUP35, NUP37, NUP43, NUP50, NUP54, NUP62, NUP85, NUP88, NUP93, NXN, NYNRIN, OAT, OBSL1, OCIAD1, OCLN, OCRL, OGDH, OGT, OLA1, OPA1, ORC3, ORC5, OS9, OSBP, OSGEP, OSTC, OTULIN, OXA1L, P3H1, P3H3, P4HA1, P4HA2, P4HB, PA2G4, PAAF1, PABPC1, PABPC4, PACC1, PAFAH1B1, PAG1, PALLD, PANK4, PAPPA, PARK7, PARP1, PARS2, PAWR, PC, PCBP1, PCBP2, PCCB, PCK2, PCMT1, PCNA, PCNP, PCSK6, PCYOX1, PDAP1, PDCD10, PDCD2, PDCD2L, PDCD6, PDCD6IP, PDE12, PDF, PDHA1, PDHB, PDHX, PDIA3, PDIA4, PDIA6, PDK1, PDK2, PDK3, PDLIM7, PDS5A, PDXDC1, PDXK, PEBP1, PEF1, PELO, PEX1, PEX11B, PEX3, PEX6, PFAS, PFDN1, PFDN2, PFDN4, PFDN5, PFDN6, PFKL, PFKM, PFKP, PFN1, PFN2, PGAM1, PGAM5, PGD, PGK1, PGLS, PGM1, PGM3, PGP, PGRMC1, PGRMC2, PHAX, PHB1, PHB2, PHF1, PHF23, PHGDH, PHKA1, PHLDB1, PHLDB3, PI4KA, PICALM, PIGA, PIGK, PIGS, PIGT, PIGU, PIGX, PIK3C2A, PIK3R4, PIN1, PIP4P1, PIP5K1A, PISD, PITPNB, PKM, PKN2, PKP2, PKP4, PLAA, PLCG1, PLD2, PLEC, PLEKHG4, PLIN3, PLK1, PLOD1, PLOD3, PLPP6, PLS3, PLSCR3, PLTP, PML, PMPCB, PNP, PNPLA6, POC1A, POGLUT3, POLA1, POLA2, POLD1, POLD2, POLD3, POLDIP2, POLE, POLE2, POLE3, POLR1A, POLR1B, POLR1C, POLR2A, POLR2B, POLR2C, POLR2E, POLR2J3, POLR3A, POLR3B, POLRMT, POMGNT2, PON2, POP1, POTEE, POTEF, PPA1, PPA2, PPAT, PPIA, PPIB, PPIL3, PPIL4, PPM1B, PPM1F, PPM1G, PPOX, PPP1CA, PPP1CB, PPP1R12A, PPP1R3D, PPP2CA, PPP2CB, PPP2R1A, PPP2R2A, PPP2R3C, PPP2R5D, PPP3CA, PPP4C, PPP5C, PPP6C, PPP6R1, PPP6R3, PPT1, PPY, PQBP1, PRAF2, PRDX1, PRDX2, PRDX3, PRDX4, PRDX5, PRDX6, PREB, PREP, PRIM2, PRKACA, PRKACB, PRKAG1, PRKAR1A, PRKAR2A, PRKCSH, PRKDC, PRMT1, PRMT2IP, PRMT5, PRORP, PRPF19, PRPF39, PRPF4, PRPF6, PRPF8, PRPS1, PRPSAP1, PRXL2A, PSAP, PSEN1, PSMA1, PSMA2, PSMA3, PSMA4, PSMA5, PSMA6, PSMA7, PSMB1, PSMB2, PSMB4, PSMB5, PSMB6, PSMB7, PSMC1, PSMC2, PSMC3, PSMC4, PSMC5, PSMC6, PSMD1, PSMD11, PSMD12, PSMD13, PSMD14, PSMD2, PSMD3, PSMD4, PSMD6, PSMD8, PSMD9, PSME1, PSME3, PSME3IP1, PTBP1, PTCD3, PTDSS1, PTGES2, PTGES3, PTOV1, PTPMT1, PTPN1, PTPN14, PTPRF, PTRH2, PUF60, PUM1, PUSL1, PXMP2, PYCR1, PYCR2, PYCR3, PYGL, QKI, QPCTL, QSOX1, QSOX2, QTRT2, RAB10, RAB11B, RAB13, RAB14, RAB18, RAB1A, RAB1B, RAB21, RAB24, RAB29, RAB2A, RAB2B, RAB35, RAB39B, RAB3D, RAB3GAP1, RAB3GAP2, RAB43, RAB5A, RAB5B, RAB5C, RAB6A, RAB7A, RAB8A, RABL2B, RABL3, RAC1, RACK1, RAD50, RAD51, RAD51B, RAD51C, RADX, RAE1, RAF1, RALA, RALGAPB, RAN, RANBP1, RANBP2, RANBP6, RANGAP1, RAP1A, RAP1B, RAP2B, RAPGEF6, RAPSN, RARS1, RARS2, RBBP4, RBBP7, RBFOX2, RBM10, RBM14, RBM14-RBM4, RBM22, RBM26, RBM39, RBM4, RBM8A, RBMX, RCC1, RCC2, RCCD1, RCN2, RDH10, RDH11, RECQL4, REEP6, RELA, RER1, RETREG3, REV1, RFC2, RFC3, RFC4, RFC5, RFNG, RFWD3, RHBDD2, RHBDF2, RHOA, RHOBTB3, RHOG, RHOT1, RHOT2, RICTOR, RINT1, RIPK4, RLN2, RMDN1, RMDN3, RNF114, RNF126, RNF130, RNF2, RNF213, RNF31, RNH1, RNPEP, RO60, RP2, RPA1, RPA2, RPA3, RPAP1, RPL10, RPL10A, RPL11, RPL12, RPL13, RPL14, RPL15, RPL17-C18orf32, RPL18, RPL18A, RPL21, RPL22, RPL22L1, RPL23, RPL23A, RPL24, RPL27A, RPL28, RPL29, RPL3, RPL30, RPL31, RPL32, RPL37A, RPL38, RPL4, RPL5, RPL6, RPL7, RPL7A, RPL8, RPL9, RPLP0, RPLP1, RPLP2, RPN1, RPN2, RPP30, RPRD1A, RPRD2, RPS10, RPS11, RPS12, RPS14, RPS15, RPS15A, RPS16, RPS17, RPS18, RPS19, RPS2, RPS20, RPS23, RPS24, RPS26, RPS27, RPS27A, RPS27L, RPS28, RPS3, RPS3A, RPS4X, RPS5, RPS6, RPS6KA1, RPS6KA3, RPS6KB2, RPS7, RPS8, RPSA, RPTOR, RPUSD3, RRAS2, RRBP1, RRM1, RRM2, RRP12, RRP1B, RSAD1, RSU1, RTCA, RTCB, RTEL1, RTKN, RTN1, RTN3, RTN4, RTRAF, RUNDC3B, RUSF1, RUVBL1, RUVBL2, S100A8, S100A9, SACK1D, SACM1L, SAE1, SAMHD1, SAMM50, SAP130, SAP25, SAP30, SAP30L, SAR1A, SARS1, SARS2, SCAF4, SCAMP2, SCAMP3, SCARB2, SCCPDH, SCD, SCFD1, SCO2, SCRIB, SCYL1, SDCBP, SDF2L1, SDF4, SDHA, SDHB, SEC11A, SEC13, SEC16A, SEC22B, SEC23A, SEC23B, SEC24A, SEC24B, SEC24C, SEC31A, SEC61A2, SEC61B, SEC63, SECISBP2, SEH1L, SEL1L, SELENOO, SEMA4A, SERAC1, SERBP1, SERINC1, SERPINB6, SERPINH1, SESTD1, SET, SF1, SF3A1, SF3A2, SF3A3, SF3B1, SF3B2, SF3B3, SF3B5, SF3B6, SFPQ, SFXN1, SFXN2, SFXN4, SGK3, SGPL1, SGTA, SH3GL1, SHANK2, SHC1, SHKBP1, SHMT1, SHMT2, SHPK, SIGMAR1, SIK2, SIK3, SIN3A, SIN3B, SINHCAF, SIPA1L1, SIPA1L2, SIRT3, SKIC2, SKIC3, SKIC8, SKP1, SLC10A7, SLC12A1, SLC12A2, SLC12A6, SLC16A1, SLC1A5, SLC25A1, SLC25A10, SLC25A11, SLC25A12, SLC25A13, SLC25A14, SLC25A15, SLC25A16, SLC25A17, SLC25A19, SLC25A20, SLC25A22, SLC25A25, SLC25A28, SLC25A3, SLC25A30, SLC25A4, SLC25A42, SLC25A46, SLC25A5, SLC25A6, SLC27A3, SLC27A4, SLC2A1, SLC30A7, SLC30A9, SLC33A2, SLC35A2, SLC35E1, SLC35F2, SLC35F6, SLC39A1, SLC39A14, SLC39A3, SLC39A7, SLC3A2, SLC5A6, SLC7A11, SLC7A5, SLCO3A1, SLFN5, SLIRP, SLK, SMAD2, SMARCC1, SMC1A, SMC2, SMC3, SMC4, SMG8, SMN2, SMPD4, SMPDL3B, SMTN, SMU1, SMUG1, SNAP23, SNAP47, SND1, SNRNP200, SNRNP40, SNRNP70, SNRPA1, SNRPB, SNRPB2, SNRPC, SNRPD1, SNRPD2, SNRPD3, SNRPE, SNRPF, SNX5, SOD1, SORT1, SOX13, SPAG9, SPART, SPCS2, SPCS3, SPECC1L, SPHK2, SPNS1, SPPL3, SPTAN1, SPTBN1, SPTBN2, SPTLC1, SPTLC2, SQSTM1, SRC, SRGAP2, SRM, SRP54, SRP68, SRP72, SRPK1, SRPRB, SRR, SRRM2, SRRT, SRSF2, SRSF3, SSBP1, SSR1, SSR3, SSR4, ST13, STAP2, STARD3, STAT5B, STIM1, STIP1, STK11IP, STK36, STMN1, STOM, STOML1, STOML2, STRAP, STRN4, STT3A, STT3B, STUB1, STX12, STX17, STX4, STX7, STX8, STXBP3, SUB1, SUCLA2, SUCLG1, SUCLG2, SUDS3, SUGP1, SUMO2, SUPV3L1, SURF4, SUSD5, SYAP1, SYCP2, SYMPK, SYNJ2BP-COX16, SZT2, TACO1, TAF10, TAF12, TAF4, TAF5, TAF6, TAF8, TAGLN2, TAMM41, TANC1, TARBP1, TARDBP, TARS1, TARS2, TATDN2, TBC1D10B, TBC1D32, TBC1D4, TBC1D9B, TBCD, TBCEL, TBL3, TCAF1, TCEA1, TCEAL1, TCOF1, TCP1, TCP11L1, TCTN3, TDRKH, TECR, TELO2, TERF2IP, TET1, TFB2M, TFCP2, TFG, TFRC, TGDS, TGFB1, TGM3, THADA, THEM6, THOC1, THOC2, THOC3, THOC6, THOP1, THTPA, TIGD5, TIMM10, TIMM13, TIMM22, TIMM23, TIMM44, TIMM50, TIMM8A, TIMM8B, TIMM9, TK1, TKT, TLE4, TLN1, TM9SF2, TM9SF3, TM9SF4, TMA16, TMCO1, TMED1, TMED10, TMED4, TMED5, TMEM109, TMEM11, TMEM115, TMEM126A, TMEM14C, TMEM165, TMEM179B, TMEM184B, TMEM205, TMEM209, TMEM263, TMEM33, TMEM43, TMEM53, TMEM68, TMEM70, TMIE, TMLHE, TMOD3, TMPO, TMPRSS11B, TMT1A, TMX1, TMX3, TNIP2, TNPO1, TNPO2, TNPO3, TNRC18, TOM1L2, TOMM20, TOMM22, TOMM6, TOMM70, TOPBP1, TOR1AIP1, TOR1AIP2, TP53, TPD52L1, TPI1, TPM3, TPP1, TPR, TPT1, TRABD, TRAM1, TRAP1, TRAPPC2, TRAPPC9, TRIB3, TRIM27, TRIM28, TRIM32, TRIM4, TRIM65, TRIP12, TRIP13, TRIP6, TRMT10C, TRMT112, TRMT2A, TRMT44, TRMU, TRNAU1AP, TROAP, TSC2, TSHZ1, TSNAX, TSPYL1, TSR1, TTC1, TTC27, TTC28, TTC38, TTC4, TTC5, TTC7B, TTC8, TTF2, TTI1, TTK, TTN, TUBA1A, TUBA1B, TUBA1C, TUBA4A, TUBA8, TUBAL3, TUBB, TUBB2A, TUBB2B, TUBB3, TUBB4A, TUBB4B, TUBB6, TUBB8, TUBG1, TUBGCP2, TUBGCP3, TUFM, TXN, TXNDC5, TXNL1, TYMS, TYSND1, TYW1, U2AF2, UBA2, UBA6, UBAC1, UBAP2L, UBE2E1, UBE2L3, UBE2V1, UBE3C, UBQLN2, UBR3, UBR4, UBR5, UBXN1, UBXN4, UCK2, UCKL1, UFD1, UFL1, UFM1, UGGT1, UMPS, UNC119B, UNC45A, UPF1, UQCRB, UQCRC1, UQCRC2, URB2, URI1, USO1, USP11, USP16, USP19, USP20, USP21, USP22, USP30, USP33, USP4, USP43, USP48, USP54, USP7, USP9X, UTP4, UTY, VAMP2, VAMP3, VAMP7, VAPA, VAPB, VARS1, VARS2, VAT1, VBP1, VCP, VDAC1, VDAC2, VDAC3, VIM, VKORC1, VKORC1L1, VMP1, VPS11, VPS13B, VPS13C, VPS16, VPS18, VPS33A, VPS35, VPS4A, VPS4B, VPS50, VPS51, VPS52, VPS53, VPS8, VTA1, VWA8, WASHC4, WBP11, WDFY3, WDHD1, WDR1, WDR11, WDR13, WDR19, WDR26, WDR33, WDR35, WDR4, WDR41, WDR48, WDR59, WDR6, WDR62, WDR73, WDR75, WDR77, WDR82, WFS1, WIPI2, WIZ, WNK1, WRAP53, WRAP73, WRNIP1, WWC2, WWP2, XPO1, XPO4, XPO5, XPO7, XPOT, XRCC1, XRCC5, XRCC6, XRN1, XRN2, XXYLT1, XYLB, YARS1, YBEY, YBX1, YBX3, YEATS2, YIF1A, YME1L1, YTHDF2, YWHAB, YWHAE, YWHAG, YWHAH, YWHAQ, YWHAZ, ZBED8, ZC3H4, ZC3HAV1, ZDHHC23, ZDHHC5, ZGRF1, ZMAT4, ZMPSTE24, ZMYM3, ZMYM4, ZNF207, ZNF24, ZNF281, ZNF316, ZNF428, ZNF503, ZNF609, ZNF703, ZNG1B, ZNRD2, ZPR1, ZW10, ZZEF1
